Paper: PMC7387267
Source: Rummagene, which extracts columns of genes from supplementary tables. Genes are given as human symbols even where the study used another organism, and not in the table's order.

Column: main.nxml--Gene_name
Caption: SCCPDH, SELENOS, SLC27A2, SMOC1, SPART, TLE3, USP13 and ZNF318 were identified as immune cell-enriched (**Table 1**)  List of SARS-CoV-2 interacting human proteins enriched in immune cellsF2RL1FOXRED2GGHMARK3NPTX1PLD3SCCPDHSELENOSSLC27A2SMOC1SPARTTLE3USP13ZNF318
Genes (14): F2RL1, FOXRED2, GGH, MARK3, NPTX1, PLD3, SCCPDH, SELENOS, SLC27A2, SMOC1, SPART, TLE3, USP13, ZNF318
